Paper: PMC9409623
Gene lists read by software from the paper's tables and supplementary files (Rummagene). Names were converted to human gene symbols, whatever the organism studied; row order is not kept.

Column: 42003_2022_3828_MOESM4_ESM.xlsx-ASCS_Smith_et_al-VSNL1
Caption: HTII-280+ cells in lung tissue explants confirmed consistent colocalization with SFTPC+ cells (Supplementary Fig. **1**)  Supplementary Data 1
Genes (47): ACSL4, ADCY3, ADISSP, AKR1B1, ARHGAP25, CACHD1, CCNB1IP1, CDCA7, CDK6, DDX46, DNMT1, DSE, FAM216A, FBL, FCHSD2, FGD1, GMPS, GPX7, HELLS, IKBIP, ILF3, JAM3, KANK1, LGR6, NAP1L1, NASP, NKRF, NOL9, NOTCH4, NUP107, PFKM, PKD2, PLTP, POGLUT2, PRNP, PTPN14, PTTG1, RANBP1, RCC2, SAMD5, SLC16A7, SLC41A1, SLCO3A1, SUPT16H, TCOF1, TMEM237, USP31

Column: 42003_2022_3828_MOESM5_ESM.xlsx-DEGs_AO_vs_AvO-gene_name
Caption: Nevertheless, because of the airway features detected in the expression profile of the HTII-**2**  Supplementary Data 2
Genes (984): A4GALT, AARD, ABCA13, ABCA3, ABCA8, ABI3BP, ACADL, ACAT2, ACKR3, ACOXL, ACSL1, ACSL3, ACSL5, ACSS3, ADAM28, ADAM8, ADAMTS1, ADGB, ADGRD1, ADGRF5, ADH1C, ADH7, ADORA2B, ADRB2, ADSS1, AFAP1, AFF3, AGER, AGR2, AHCYL2, AK4, AK7, AKAP12, AKAP14, AKR1A1, AKR1B10, ALCAM, ALDH1A1, ALDH1A3, ALDH3A1, ALOX15, ALOX15B, ALPL, AMN, ANG, ANKRD1, ANKRD29, ANKRD36C, ANKRD66, ANKUB1, ANXA1, ANXA10, ANXA11, AP5Z1, APBB1IP, APOBEC3G, APOE, APOL1, AQP1, AQP4, AR, ARHGAP31, ARHGEF6, ARMC3, ARMC9, ARSG, ASB2, ASCL2, ASPH, ASS1, ATP10B, ATP11A, ATP5F1C, ATP6V0A1, ATP6V1A, ATP8A2, AXL, B3GALT4, B3GNT3, B3GNT7, B4GALT4, BAAT, BACE2, BARX2, BASP1, BBX, BCAS4, BCAT1, BCL11A, BCL2A1, BEND5, BID, BIK, BLVRB, BMAL1, BMERB1, BMP2K, BMPR1B, BNIP3, BPIFA1, BPIFA2, BPIFB1, BPIFB2, BTG1, C11orf96, C11orf97, C1QL2, C2, C22orf15, C3, C4BPA, C5, C6orf118, C7orf57, C8orf34, CA12, CA2, CABCOCO1, CACNA2D2, CADM1, CALCA, CAMK2N1, CAPN8, CAPNS2, CAPS, CAPSL, CARD10, CARHSP1, CASP1, CATIP, CAVIN3, CCDC141, CCDC146, CCDC170, CCDC74A, CCDC78, CCDC8, CCND2, CCNO, CCRL2, CD36, CD40, CDC20B, CDC25B, CDC42EP3, CDC42EP5, CDH15, CDH6, CDKL2, CDKN1C, CEACAM6, CECR2, CEL, CELF2, CENPU, CENPV, CES1, CFAP126, CFAP144, CFAP157, CFAP184, CFAP263, CFAP276, CFAP43, CFAP45, CFAP46, CFAP52, CFAP53, CFAP73, CFAP77, CFAP90, CFAP91, CHI3L1, CHI3L2, CHIC2, CHL1, CHP2, CHST2, CHST6, CHST9, CHSY3, CIB1, CIBAR2, CIMAP1B, CIMIP1, CISH, CITED4, CLDN10, CLDN11, CLDN7, CLDN8, CLEC11A, CLEC2B, CLEC7A, CLIC2, CLIC3, CLIC6, CLINT1, CLMB, CLMN, CLU, CLXN, CMAS, CMTM7, CMYA5, CNR1, COL21A1, COL4A1, COL4A2, COL4A4, COL5A2, COL6A1, COPZ2, CP, CPD, CPEB2, CPM, CPNE2, CPNE8, CPXM2, CRABP2, CRIP2, CRTAC1, CRY2, CSF2, CSF3R, CSRP2, CTF1, CTSA, CTSC, CTSE, CTSF, CTSV, CX3CL1, CXCL1, CXCL6, CXCL8, CXXC5, CYBA, CYC1, CYP1B1, CYP2A13, CYP2F1, CYP2S1, CYSLTR1, DAPK1, DAW1, DCN, DDIT4, DENND3, DHRS3, DHRS9, DKK1, DLC1, DLK2, DLL1, DMRT3, DNAAF1, DNAAF6, DNAH9, DNAI4, DNAI7, DNAJA4, DNAJC22, DNAJC3, DOC2B, DPP10, DPP4, DPYSL2, DPYSL3, DRAM1, DRC1, DRC11, DRC2, DTHD1, DUOX1, DUOXA1, DUSP2, DUSP5, DUSP9, DYDC2, DYNLRB2, DYNLT2B, DYNLT5, EAF2, EDARADD, EDN2, EFCAB11, EFEMP2, EFHD2, EFNA1, EFNA5, EGF, EHF, EIF4EBP1, ELAPOR1, ELAPOR2, ELF3, EML5, ENKUR, EPB41L3, EPDR1, EPHB6, ERICH2, ERICH3, ERO1B, ESAM, ESYT3, ETNK2, ETS2, ETV1, ETV6, EYA1, EYA4, F11, F12, F3, FABP5, FAM114A1, FAM131B, FAM181A, FAM184A, FAM20A, FAM216B, FAM3B, FAM3D, FBLN2, FBP1, FBXO15, FBXO2, FBXO32, FBXO34, FCGBP, FCGR2A, FCGRT, FDFT1, FDPS, FEZ1, FGFR3, FHAD1, FHL2, FILIP1L, FLCN, FLVCR2, FMO3, FMO5, FN1, FNIP2, FOLR1, FOXE1, FOXJ1, FSIP2, FST, FSTL1, FUOM, FXYD5, FZD8, G0S2, GAB1, GABRP, GALNT6, GAMT, GASK1B, GCHFR, GCLC, GEM, GGT5, GGT6, GHR, GJA1, GJB3, GKN2, GLIPR2, GLIS3, GLRX, GLS, GLUL, GOLGB1, GPC3, GPC5, GPNMB, GPRC5B, GPSM3, GPX1, GPX2, GPX8, GRB14, GSE1, GSTA1, GSTO1, GSTP1, H1-0, H1-10, H1-5, H2BC8, H3-3B, HACD4, HAS2, HDGFL3, HERPUD1, HES4, HEY2, HHIP, HKDC1, HLA-B, HLA-C, HLA-DMA, HLA-DOA, HLA-DPA1, HLA-DPB1, HLA-DRA, HLA-DRB1, HLF, HMGCS1, HMOX1, HNF4G, HOATZ, HOMER3, HOPX, HOXD1, HPGD, HPN, HS3ST1, HS3ST4, HS3ST6, HSD17B6, HSD17B8, HSPA5, HSPB8, HTRA1, HYAL1, IDH2, IFI27, IFI44L, IFITM1, IFITM2, IFITM3, IFT172, IGF2BP2, IGFBP2, IGFBP3, IGFBP6, IGFBP7, IGFL2, IGFL4, IKBIP, IL18R1, IL32, IL33, IL33R, IL4R, ILDR1, ING1, INHBB, INSIG1, INSR, IQCK, IQUB, IRAG2, IRF1, IRF2, ISG15, ISG20, ISL1, ISYNA1, ITGA2, ITGA6, ITGA9, ITGB1, ITGB2, ITGB6, ITGB8, ITM2C, ITPR2, ITPR3, JMY, KCNJ15, KCNJ2, KCNQ1, KCNQ3, KCTD12, KDR, KIAA0408, KLF2, KLK10, KLK11, KLK13, KRT18, KRT31, KRT7, KRTAP3-1, LAMB3, LAMP3, LARP6, LAYN, LDHA, LDLRAD1, LGALS3, LGI3, LGMN, LIMD2, LIN7A, LMO2, LMO4, LONRF2, LONRF3, LOX, LOXL1, LPCAT1, LPL, LRCH2, LRG1, LRP2, LRRC10B, LRRC23, LRRC46, LRRIQ1, LRRK1, LRRK2, LRRN1, LRRTM1, LTF, LXN, LY6K, LYN, LYPD2, LYPD6B, MACROD1, MACROD2, MAF, MAGED2, MALRD1, MALT1, MAN1A1, MAP3K19, MARCKS, MARCKSL1, MB, MBNL1, MBP, MDK, MEF2C, MEGF6, MESP1, MET, METRN, MFAP2, MFSD2A, MICAL2, MIF4GD, MLPH, MMEL1, MMP1, MMP10, MMP3, MORN5, MPP1, MPP7, MPZL2, MRC2, MRPL40, MRPS18B, MS4A15, MSMB, MSMO1, MT-ND6, MT1E, MT3, MTSS1, MUC1, MUC16, MUC4, MUC5AC, MUCL3, MVD, MX1, MXRA5, MYADM, MYB, MYL9, NAALADL1, NALF1, NANS, NAPRT, NAPSA, NBL1, NDRG2, NDUFS7, NECAB1, NEK11, NEU1, NFATC4, NFE2L3, NFIB, NGFR, NHSL1, NINJ2, NMB, NNMT, NOS1AP, NOSTRIN, NOTCH2, NOTCH4, NOVA1, NOXO1, NPC1, NPC2, NPTX1, NR1D2, NR2F2, NR2F6, NR4A3, NREP, NRK, NT5C, NTF4, NTN1, NTS, ODAM, OMG, OSGIN1, OTUB2, P2RY1, P3H2, P3H3, PADI3, PALM3, PARM1, PARP4, PAX9, PCDH9, PCDHAC1, PCK2, PCP4, PCSK2, PDCD4, PDE10A, PDHB, PDIA3, PDIA6, PDLIM1, PEBP4, PER1, PER3, PF4V1, PFKFB2, PGC, PHACTR1, PHGDH, PHYHD1, PID1, PIERCE1, PIK3IP1, PIP, PITPNM2, PITX1, PKIG, PKP2, PLA2G1B, PLA2G4F, PLAC8, PLAT, PLAU, PLBD1, PLCB4, PLCE1, PLEK2, PLEKHA5, PLEKHS1, PLIN2, PLPP2, PLSCR1, PLXND1, PNLIPRP3, PNMA2, PODXL, PON3, POU2AF3, PPIL6, PPP1R16B, PPP1R3F, PPP1R42, PPP1R7, PPP1R9A, PPP4R4, PRDM8, PRDX1, PRIM1, PRKAR2B, PRKG1, PRKG2, PROM1, PROS1, PRR15, PRSS12, PRSS22, PRSS23, PRTG, PSIP1, PSMB1, PSMB8, PSMB9, PSME2, PTAFR, PTGR1, PTPRM, PTPRR, PTTG1IP, PWWP3B, PYCARD, QPRT, RAB37, RAC2, RAI14, RAMP1, RAP1GAP, RARB, RARRES1, RARRES2, RASD1, RASGRF1, RASIP1, RASSF9, RCAN2, RENBP, RET, RFTN1, RGCC, RGS1, RGS17, RGS22, RHOBTB2, RHOC, RHOU, RHOV, RIIAD1, RIMS1, RIMS2, RNF180, RNF183, RNF212, ROPN1L, ROR1, ROS1, RP1, RPL37, RPL39L, RRAGC, RRAS, RSPH1, RSPH4A, RSPH9, RTN2, S100A11, S100A13, S100A4, S100A9, S100P, SACK1A, SAMD5, SCARA3, SCG2, SCGB1A1, SCGB3A2, SCIN, SCN1A, SCNN1A, SCNN1B, SEC14L1, SELENOP, SEMA3B, SERINC2, SERPINA1, SERPINB2, SERPINB3, SERPINB4, SERPINB6, SERPIND1, SERPINF1, SFRP5, SFTA2, SFTPA1, SFTPA2, SFTPC, SFTPD, SHC3, SHC4, SHE, SHH, SHISAL2B, SIGIRR, SINHCAF, SIX1, SIX2, SLC12A2, SLC15A2, SLC16A2, SLC22A3, SLC22A31, SLC26A2, SLC34A2, SLC39A8, SLC40A1, SLC44A4, SLC44A5, SLC46A2, SLC4A4, SLC67A1, SLC6A14, SLC6A20, SLC75A1, SLC7A11, SLC7A5, SLC7A8, SLIT2, SLITRK5, SLITRK6, SLPI, SMIM31, SMOC1, SNCG, SNRPA1, SNTN, SNX25, SNX30, SNX6, SNX7, SOBP, SORBS1, SORCS2, SOX11, SOX15, SOX2, SOX7, SP5, SPAG6, SPATA17, SPEF1, SPHK1, SPINK1, SPINK5, SPMIP6, SPOCK3, SPRY4, SPSB3, SPTSSB, SRI, SRPX2, SSBP4, ST6GALNAC1, ST8SIA6, STC1, STC2, STEAP1, STIM2, STING1, STK39, STMN1, STMND1, STOML3, STX11, SULF1, SULT1C2, SUSD2, SYCE1, SYCP2, SYNE1, SYNE2, SYNGR1, SYT1, SYT15, SYT8, SYTL2, TACC2, TACSTD2, TAGLN, TAGLN2, TAX1BP1, TBC1D1, TCF4, TEF, TEKT1, TEKT2, TEX264, TFCP2L1, TFF1, TFPI, TFPI2, TGFB1, TGFB1I1, TGFB3, TGM2, TIMP1, TIMP3, TINAGL1, TJP3, TK1, TM7SF2, TMC5, TMEM121, TMEM125, TMEM141, TMEM163, TMEM165, TMEM179B, TMEM190, TMEM205, TMEM44, TMEM45A, TMSB4X, TNFAIP2, TNFAIP8, TNFSF10, TNIP1, TNNC1, TNNT1, TOX, TP53AIP1, TPI1, TPM1, TPM2, TPP1, TPPP3, TPRG1, TRAPPC6A, TREM1, TRPV4, TSHZ3, TSLP, TSPAN1, TSPAN15, TSPAN8, TTC29, TTN, TUBA4B, TWF2, UACA, UAP1, UBALD2, UBXN10, UGP2, UGT2B7, UNC13B, UNC93B1, UPK1B, UPP1, VAV1, VAV3, VEGFC, VEPH1, VILL, VIPR1, VMO1, VNN2, VPS13D, VSIG10L2, VSIG2, VSIR, VTCN1, WDR38, WDR49, WDR54, WDR72, WFDC2, WIF1, WIPI1, WNK1, WNK2, WNT3A, WNT4, WNT7A, XAF1, XBP1, YPEL2, ZBBX, ZBTB16, ZBTB18, ZBTB20, ZDHHC21, ZFAND6, ZG16B, ZMAT3, ZMYND10, ZNF385B

Column: 42003_2022_3828_MOESM5_ESM.xlsx-DEGs_IAV_vs_control-gene_name
Caption: Nevertheless, because of the airway features detected in the expression profile of the HTII-**2**  Supplementary Data 2
Genes (216): ABCC2, ACSL1, ADAR, AIM2, ANKFY1, APOL1, APOL2, APOL6, AZI2, B2M, BATF2, BEND5, BST2, BTC, C17orf67, C4orf33, CCDC194, CCL5, CD274, CEACAM1, CFLAR, CHMP5, CIMAP1B, CLEC2B, CLEC7A, CMPK2, CMTR1, CNP, CSF1, CXCL10, CXCL11, CXCL9, CYP2J2, DDX60, DDX60L, DHX58, DTX3L, EHD4, EIF2AK2, EPSTI1, ERAP2, ETV7, EXOC3L1, FAP, FBXO6, FER1L6, GADD45B, GBP1, GBP3, GBP4, GBP5, GBP7, GCA, GCG, GHSR, GMPR, GNB4, GPATCH11, GTPBP1, HDX, HEATR9, HELZ2, HERC5, HERC6, HLA-F, HSH2D, HSPA6, IDO1, IFI16, IFI27, IFI35, IFI44, IFI44L, IFI6, IFIH1, IFIT1, IFIT1B, IFIT2, IFIT3, IFIT5, IFITM1, IFITM2, IFITM3, IFNB1, IFNL1, IFNL2, IFNL3, IGFBP5, IRF1, IRF7, IRF9, ISG15, ISG20, KCNN1, KCNT2, KRT36, LAMP3, LAP3, LGALS7, LGALS9, LHFPL4, LMOD3, LST1, LY6E, MLKL, MOBP, MSH4, MT2A, MX1, MX2, MYD88, MYOZ3, N4BP1, NFKBIA, NLRC5, NMI, NT5C3A, NUB1, NUPR1, OAS1, OAS2, OAS3, OASL, OGFR, OPTN, OR52N2, OR52P1, OR56B1, OR56B2, OR5AU1, PARP10, PARP12, PARP14, PARP9, PATL1, PATL2, PDZK1, PHACTR4, PHF11, PILRA, PLAAT2, PLEKHA4, PLSCR1, PLSCR2, PML, PNPT1, PPEF2, PPM1K, PSMB8, PSMB9, PSME2, RABGAP1L, RASGRP3, RBCK1, RBM11, RBM43, REC8, RIGI, RNF114, RNF213, RSAD2, RTP4, SAMD9, SAMD9L, SAMHD1, SCARB2, SHFL, SHISA5, SLC15A3, SLC25A28, SLFN12, SOCS1, SP100, SP110, SP140L, SPATS2L, STARD5, STAT1, STAT2, SYNPO2, TAP1, TAP2, TDRD7, TENT5A, THEMIS2, TLK2, TM4SF18, TMEM140, TMEM213, TMPRSS11B, TNFAIP3, TNFSF10, TNFSF13B, TNFSF14, TOR1B, TRANK1, TRIM14, TRIM21, TRIM22, TRIM25, TRIM38, TRIM5, TRIM56, TRIM69, UBALD2, UBE2L6, UBQLNL, UNC93B1, USP18, VSIG10L, WARS1, XAF1, ZBP1, ZC3HAV1, ZCCHC2, ZNFX1

Column: 42003_2022_3828_MOESM6_ESM.xlsx-fig5c-
Caption: Data 2 files. Source data underlying the graphs are provided in the Supplementary Data **3**  Supplementary Data 3
Genes (5): FOXJ1, KRT5, SCGB1A1, SFTPC, SOX2
